Gene lists read by software from the paper's tables and supplementary files (Rummagene). Names were converted to human gene symbols, whatever the organism studied; row order is not kept.

Genes (9): CYP2C19, CYP2C9, CYP2D6, CYP3A5, DPYD, IFNL3, SLCO1B1, TPMT, VKORC1
Column: 41525_2017_Article_21.nxml--Gene
Caption: 98 children and used published pharmacogenetic guidelines in order to review drug-gene interactions (Table **2**)  Overview of interrogated drug-gene pairsCYP2D6CYP2C19CYP2C9VKORC1SLCO1B1HLA-A*3101HLA-B*5701IFNL3TPMTDPYDCYP3A5

Paper: PMC5677914
